Source: Rummagene, which extracts columns of genes from supplementary tables. Genes are given as human symbols even where the study used another organism, and not in the table's order.

Genes (8): C2, C5, C4A, C3, C6, C7, C12orf57, C9
Column: fpubh-11-1080137.nxml--Unnamed_0
Caption: The results of the pairwise comparison matrix and relative importance vector are presented in **Table 3**  Group decision matrix and relative importance (priority) vectorC1C2C3C4C5C6C7C8C9C10

Paper: PMC10083335
